Paper: PMC13598302
Gene lists read by software from the paper's tables and supplementary files (Rummagene). Names were converted to human gene symbols, whatever the organism studied; row order is not kept.

Column: CAM4-15-e72287-s003.xlsx-Sheet1-Table_S5_Immune-related_genes_all_mRNAs_in_the_BC_samples_and_the_intersection_genes_of_the_two
Genes (650): ELN, PLAAT4, TAPBP, S100A7, CCR7, PPBP, IFNAR1, DEFB114, CCR1, NFYA, MR1, CACYBP, PF4V1, RNASE2, IFNA16, MAP2K2, PPP3CA, PSMD5, ACTA1, CCR6, SFTPA2, IL1B, CD1D, IFNAR2, IRF9, HLA-F, AHNAK, LTB4R, DEFB107A, FASLG, IFNA2, MSR1, PSMC4, CREB1, GNAI1, DEFB115, OAS1, TANK, PPP3CB, APOH, DEFA5, TCF7L2, IKBKE, CCL21, XCL2, B2M, CTSE, MICA, CXCR1, KIR3DL1, CD1A, IFNA5, ADRM1, OBP2B, FCN2, KLKB1, PSMC5, TFRC, VDR, PMP2, S100G, ISG15, LANCL1, ITGAV, MICB, FURIN, S100A10, IFNA21, CXCL14, NFATC1, EPPIN, BPIFB3, SLC29A3, NFYB, TMSB15B, LPA, ZC3HAV1, DEFA1B, CLDN4, PGLYRP3, CCL27, PENK, HSP90AA1, APOBEC3C, SPAG11B, APOD, ECD, KLRD1, AP3B1, TLR4, BIRC5, NEDD4, ROBO3, APOBEC3G, IFIH1, TAPBPL, LTA, VIM, CCL4L1, TNFSF10, NFATC2, SLC40A1, HTR1A, VTN, CD8A, CCL18, BST2, ERAP1, VEGFA, CXCL5, NEO1, REG3G, PSME3, NFATC3, ACO1, SRC, CCL2, CXCL13, R3HDML, BACH2, IL12B, MAPT, STING1, HJV, WFIKKN1, AEN, KIR2DS4, NOD1, CAMP, TRIM22, SP1, HRG, PGLYRP4, VAV1, ARG2, TNFAIP3, NFATC4, BPHL, HLA-DOA, MUC4, KLRC1, BPIFA3, TRIM5, NOS2, CD1B, CXCL12, RNASE3, OASL, DUOX1, PRTN3, DEFB132, SPAG11A, FGR, CD14, PDF, HTN3, DEFB108B, MASP2, BPI, RNASE7, MAPK14, OBP2A, TMSB10, KIR2DL1, HLA-DRB4, CCR8, DEFB130B, PTK2B, S100A12, S100A16, HLA-DPB1, KLRC4, KLRK1, SLC22A17, IREB2, IFNA13, DEFB124, DEFB119, HGF, MMP12, CXCL9, TAFA3, HCK, NOD2, SOCS3, LCN6, PI15, DAXX, MIF, CIITA, IFNA8, CD40, DEFB130A, OLR1, BPIFA1, TAFA1, PSMC2, DEFA3, ILK, RBP4, RFX5, CD209, TPT1, DEFB118, EIF2AK2, HSPA2, ECPAS, GBP2, LCN1, VCAM1, CXCL3, ZYX, S100B, DHX58, CYBB, CCR4, CD79A, ADAR, DEFB131B, HTN1, RAC1, ISG20L2, MPO, PSMC1, CCL26, GDF15, TAP1, HLA-DPA1, PSMD13, NOS1, HMGB1, BPIFB2, IL10, PSMD3, IL4, SKIC2, DEFA4, WNT5A, CXCL2, PSMB8, CD1E, DEFB110, GNLY, RNASEL, TMSB4Y, PSMD11, DEFB123, CXCR4, PCSK2, TMSB4X, DEFA1, DDX17, HLA-B, ARRB1, LTBP1, CCL4L2, KIR2DL3, HSPA4, APOBEC3H, CXCL6, DEFB121, SERPIND1, CD81, PDYN, RELB, CCL20, PF4, SERPINA3, MAPK8, EED, UMODL1, CHP1, CCL13, IRF1, APOBEC3A, TFR2, TXK, F2RL1, RSAD2, MX1, DEFB128, CELA1, PI3, CCR10, ANOS1, IFI30, AGER, XCL1, BPIFC, TNFSF11, DCD, CRABP1, TRAF3, KIR2DL4, PPIA, TINAGL1, CCR3, LBP, PSMD4, LCNL1, PLA2G2A, HLA-DRB5, IDO1, MAVS, HMOX1, MBL2, RAET1L, SFTPA1, ACKR4, CCL4, PPP3R1, DEFB4B, HSP90AB1, CD1C, PSMD10, CANX, KLRC2, CCR5, FABP7, CDH1, PDGFRB, TCHHL1, DEFB106A, VAV3, RBP1, TGFB1, S100A14, IL22, TPM2, PSMC3, TNF, FABP12, CCL19, IFNA14, STAT1, IFNB1, DMBT1, COLEC12, AZGP1, CCL28, S100A1, TBK1, KIR2DS3, PSMD1, IRF3, CCL3L1, NOX4, TYK2, PSMD2, DUOX2, CCL15, CETP, NFKBIZ, CHIT1, APOBEC3F, FGF2, TAFA4, JUND, COLEC10, PSMD7, PLSCR1, UBXN1, HSPA1B, DEFB104A, HLA-DOB, GFAP, CCL5, PTK2, SLC10A2, DEFB126, RAET1E, IFNLR1, BPIFB4, HDAC1, STAT3, BECN1, CYLD, IL2, MX2, RBP5, DEFB113, FABP9, PPP3CC, MARCO, GRN, CCL1, FCGRT, THBS1, CTSB, PIK3CG, CTSS, CCL7, S100A11, SEPTIN7, CCL16, CCL17, BPIFB1, S100A9, IFNA7, DEFB105A, F2R, TLR3, CXCL11, LCN2, TK2, CCL25, CCL14, S100A13, PSME1, ACTG1, TKFC, CXCR6, DEFB116, SOCS1, CD8B, CCL22, HLA-DQA2, S100Z, PDCD1, KIR2DS5, TMSB15A, PSMC6, TNFRSF10A, CRABP2, RBP2, S100A6, DEFB125, IL18, CXCL10, APOM, ISG20, KCNH2, KNG1, FCER1G, PPP4C, LCN9, HLA-G, NFKB1, DEFA6, BLNK, PSMD6, TAFA5, ELAVL1, DEFB104B, IFNA6, PSME2, CCL23, MASP1, PGLYRP1, IL13, PPARG, FGA, LYN, DCK, TLR2, JAK2, ALB, LYZ, LIMS1, HLA-E, LALBA, HLA-DMB, IFNA1, ULBP1, TNFSF4, CTSL, ZC3HAV1L, HLA-C, FABP4, PLTP, PROC, CALR, CCL11, HAMP, RAC2, IRF5, DES, DEFB103A, DEFB129, NOX5, TNFRSF10B, LTF, TLR8, HLA-DMA, CD86, PTGDS, HLA-DQB1, PDGFRA, NOX1, SLC11A1, KIR2DL2, CXCL8, CD79B, HLA-DRB1, DEFB107B, PGC, TLR1, LCN10, S100A2, IFNL2, KIR2DS1, IFNA17, KLRC3, RFXANK, S100A8, S100A7A, LEAP2, FABP2, PSMD14, SFTPD, LEP, BPIFA2, FABP5, RFXAP, FABP3, PCSK1, RBP7, IFNG, ULBP3, LRP1, HRAS, PTX3, UBR1, NDRG1, ORM2, NFYC, MAP2K1, PROCR, ELANE, HFE, IL17A, JUN, SLPI, PDIA2, GRK2, ACKR2, UNC93B1, WFDC2, SOD1, S100P, AQP9, LCN8, IRF7, DEFB131A, TMPRSS6, DEFB1, SEMG1, PGLYRP2, IFNGR1, HLA-DRA, KIR3DL2, A2M, RELA, SEMG2, NLRX1, PLAU, CCL24, TAP2, BCL3, ERAP2, STAB2, TLR7, PTGDR, HSPA5, RIGI, ANXA6, NFAT5, AZU1, CHP2, S100A5, PRDX2, MMP9, DEFB106B, CRP, HLA-A, PTGS2, CXCL1, KIR3DL3, FABP6, LMBR1, LCN12, SYTL1, CTSG, IFNA10, PDIA3, HSPA6, HSPA1A, IL7R, IL6, S100A3, DEFB134, CCL3, LCN15, HSPA8, CD4, PAEP, MUC5AC, BTK, SYK, CSK, HLA-DRB3, LMBR1L, PPP3R2, SPINK5, CCL3L3, DEFB103B, TAFA2, KIR2DL5A, SEM1, IL1A, VAV2, CCL8, TRIM27, ULBP2, C8G, IFNL1, CD74, DEFB127, CST4, LGMN, HSPA1L, DEFB112, HLA-DQA1, CSRP1, IL27, JAK1, DEFB135, DEFB136, PSMD8, TRPC4AP, ABCC4, MAPK1, CD40LG, DEFB4A, RAC3, PML, ORM1, DLL4, NOX3, IFNA4, CLEC4M, RAET1G, ADIPOQ, BPIFB6, MAPK3, CXCL16, DEFB105B, PRDX1, IL15, ICAM1

Column: CAM4-15-e72287-s003.xlsx-Sheet1-Unnamed_1
Genes (457): CORT, TNFRSF11B, KITLG, PTHLH, CD72, MYDGF, PYY, GHRL, ADIPOR1, HDGFL3, IFNL3, QRFP, INHBA, EDNRA, ANGPTL6, NFKBIA, CCR9, VEGFB, PTGDR2, GNRH2, FAM3D, IL33, INHBC, INHBB, FAM3C, GPR32, GPHB5, CAT, CALCA, GH2, LTBP3, EPGN, TNFSF9, NFKBIB, PLXNC1, PRL, ACKR3, ACVR2A, CRHR2, CRHR1, SEMA5A, IL6ST, CMTM2, IL17F, CD22, MSTN, IL1RN, CALCR, SEMA3E, CX3CR1, FGF21, LIF, CRLF3, PSPN, RLN3, BMP1, BMP6, FGF1, TXLNA, FAM3B, TGFB3, TNFSF15, TGFA, BMP7, IL24, SCT, BMP3, CALCB, LTBP2, FGF7, TNFSF14, PLXNB1, AKT3, CXCL17, CSF1, TYMP, GSK3B, MLN, SLIT2, HBEGF, SEMA3D, PROK1, AMH, IL31, STC2, CARD11, SEMA7A, GIP, IL3, GUCA2A, GDF2, IL36A, GNRH1, CCN2, IL38, C5AR2, AR, EDN2, NRG3, GAST, AVP, NTF3, EDN3, SEMA6B, SCGB3A1, CSH2, EBI3, SEMA3B, MANF, C3AR1, GKN1, CGA, CNTFR, RETN, IAPP, GCG, ANGPTL2, MIA, SEMA6A, CRH, LOC102723407, CGB7, ANGPT1, CHUK, STC1, IKBKG, SEMA6C, RETNLB, TNFSF12, SEMA5B, CSPG5, VEGFD, THPO, NPY, XCR1, AGTR1, C5, TNFSF18, IGH, GDF5, AGTR2, NPFF, CALCRL, CGB3, ROBO2, CMTM1, NFKBIE, NENF, LACRT, IL32, PDGFRL, SAA2, BRD8, NRG4, IL19, GALP, SEMA3F, CXCR3, BMP8A, FPR2, UTS2B, PLXNB2, LHB, INSL4, IL21, APLN, LTB4R2, CRLF2, SEMA4C, PTPN6, RLN1, GPR17, NTS, PRKCB, IFNE, BMPR2, CTF1, OSM, CDNF, PMCH, CGB1, C3, CYSLTR2, IFNW1, GDF7, GPI, PIK3CB, IL34, REG1A, EGFR, LTB, ACVR1C, PRLH, CCK, CMTM8, NUDT6, VEGFC, VIP, INSL6, CRIPTO3, MALT1, IL20, FLT3LG, RXFP3, APLNR, CCN3, FGF8, UCN, TSHB, BMP8B, IL23A, CMTM4, SEMA6D, CMA1, GHRH, SEMA4A, ADCYAP1R1, GDF6, PIK3R5, IL7, IL17C, ANGPTL1, ACVR2B, TAC1, ARTN, IL17B, EREG, LRSAM1, JAG1, AVPR1A, ANGPTL3, PDGFD, BMP4, IL36RN, INPP5D, AIMP1, IGF2, PDGFB, CXCR5, FGF20, FIGNL2, FGF3, PROK2, PGF, ADIPOR2, NTF4, ADRB2, CCRL2, SST, BMPR1B, FCGR2B, ACVR1B, AMELX, GRP, NRG2, CRLF1, CD320, GDF10, ANGPT4, GAL, AKT1, PLAUR, SLURP1, OGN, SEMA3G, INHA, C5AR1, CSH1, PLXNA4, FGF17, PLXNA3, CHGB, IL25, INS, IFNK, ADA2, HDGF, PIK3R3, BMPR1A, NODAL, IGL, PLXNA1, GMFB, IL5, LECT2, IL9, CMTM3, INHBE, ACKR1, SEMA4F, ADRB1, FGF14, BMP2, GDF3, IL26, SAA1, CMTM7, IL36B, GDF9, IL11, FPR1, GPHA2, IGF1, BMP10, CNTF, IL17D, GREM2, CR2, ACVRL1, SEMA4D, NGF, BMP15, SEMA3A, EDN1, ROBO1, CCN1, IGK, FGF12, IL36G, CGB8, PTN, PIK3R1, CGB5, BTC, ENDOU, CX3CL1, CMTM6, RABEP2, IKBKB, SEMA3C, RABEP1, CMKLR1, PTH, AREG, GDNF, UCN2, NPPA, IFITM1, GH1, CMTM5, CSF2RB, FGF10, VGF, NRTN, NDP, GPR33, CLCF1, NRG1, NMB, POMC, PDGFA, CSF3R, CKLF, TNFSF8, SEMA4G, FGF13, NRAS, IL12A, SPP1, PLCG2, SCG2, BDNF, TGFB2, CYSLTR1, SLIT1, OXT, FGF5, KL, CSF3, IL37, FSHB, PTH2, NPPB, ESM1, CD19, FGF18, LEFTY1, OSGIN1, TOR2A, PIK3CA, RASGRP3, AGT, FOS, LEFTY2, UCN3, PIK3CD, FGF16, GMFG, INS-IGF2, GDF1, ANGPTL5, TRH, INSL5, AKT2, FGF6, EPO, AGRP, NPPC, SEMA4B, TSLP, CER1, CHGA, TNFSF13B, AVPR2, CD70, MDK, AVPR1B, GDF11, TNC, TNFSF13, BMP5, ANGPTL7, CSF2, AMBN, FGF19, CLEC11A, CSF1R, PPY, NAMPT, PDGFC, SBDS, OSTN, CGB2, RLN2, FGF9, JAG2, ADM, CRIM1, IL16, TG, FGF11, FGF23, EGF, EDNRB, KRAS, PTAFR, LILRB3, UTS2, DKK1, CSF2RA, PNOC, PLXND1, GREM1, SECTM1, INSL3, PIK3R2, PLXNB3, LTBP4, PLXNA2, FGF4, CXCR2, FGF22, ADM2, BCL10, AMHR2, CSHL1, ANGPTL4

Column: CAM4-15-e72287-s003.xlsx-Sheet1-Unnamed_3
Genes (347): NLRP9, EGLN2, KDM1A, CALCOCO2, TRIM65, STAT5B, SLC15A4, NCKAP1L, TOMM70, RBCK1, UBD, ELMOD2, FBXW5, ITGB3, CASP10, XRCC6, C7, SLAMF7, OTUD5, SPON2, REST, NLRP2, PTCH1, KAT2B, COPS8, NUP214, NLRP8, FFAR2, RAD21, TRIM24, IFIT1, RANBP9, CYTIP, CCDC88A, C1S, TRIM14, SUGT1, WNT3A, GRK5, SIAH2, SELENOK, MS4A8, RUSC1, FZD1, BCAR1, ACAP1, ANKRD17, TRIM26, DNM1L, ADAM10, NLRP1, TCF4, GOPC, NLRP5, CNPY3, PTMA, IFI6, C4BPB, MAFB, SIGIRR, RCOR1, UCHL1, MAP3K12, CXCL8, MAP2K3, SERPING1, NXN, MAP2K4, GPSM1, FCGR2A, MAPK9, STAT5A, TRADD, CEBPB, CEBPD, MAP1LC3C, NUMBL, SLAMF6, DYNC2I2, TRIM15, TRIM13, ARRB2, C1R, TRIM42, ELF4, PTPN2, LY9, DHCR24, BTN3A2, RPS6KA4, RPS19, XDH, TRIM67, MYH9, ARF6, HNRNPL, IFNL2, LGALS4, SIGLEC11, NAIP, IFITM2, SYP, TRIM55, CD274, FCN1, PDCD1LG2, WNT9B, CD300E, TNK1, CD180, TNIP3, LPCAT2, PRKCE, USP7, SMAD7, TRIM60, TRAF1, IFNL3, NLRP4, HOXA9, CD53, WNT2B, TP73, ANXA4, NKIRAS2, SMARCA4, TP63, ELOC, MAP2K7, PIAS1, MAP3K1, ETS1, PIAS4, BTN3A3, CD37, SCARF1, ELP2, SOCS6, TRIM6, SMAD6, TRIM50, HDAC11, LILRA4, ATG16L1, SLAMF1, ING4, CARD16, TAB1, ASCC3, MLST8, C6, GSTP1, PRKDC, C9, TAB3, POLR2F, IRF6, NLRP13, BTN3A1, C8A, APOBEC3B, FLI1, SNX27, TRAIP, TRIM28, TRIM66, MAP2K6, CEACAM1, TLR10, TRIM47, TRAFD1, TRIM37, USP17L2, CAMK2A, EGR1, TRIM71, PIAS3, SOCS5, UCP2, RIPK2, VENTX, CRKL, IRAK1BP1, CTSL, C8B, NLRP14, STAP2, PSTPIP1, COX5B, RUNX3, CARD18, TRIM8, TRIM25, MFF, DDIT3, SMARCA2, MST1R, TRIM21, RNF5, RCAN1, SIGLEC6, MUL1, CCNT1, SOCS2, SELE, HMGB3, HMGB2, TRIM56, CTSD, NKIRAS1, LY86, C4A, F2RL2, MOV10, HERC5, RUBCN, BDKRB2, SPI1, FCGR1A, SREBF1, TRIM7, VASP, NLRP7, RNF41, PLK1, MID1, PSMA7, ERBIN, IRF2, SCAMP5, IRAK2, ILF3, CDK9, MAP3K4, MKNK1, ATG9A, TRIM63, CISH, NLRP11, TRIM36, TAB2, CASP12, NOXA1, MFN1, CD63, SIGLEC7, HMGN2, MEFV, RNF31, RAB11A, TPSB2, FXR1, TRIM32, CNOT8, SIAH1, RASGEF1B, NUP153, SIGLEC15, XRCC5, CD27, MTA1, CTSH, VPS45, ITGA3, GNB2, SIGLEC8, PIAS2, TRIM9, MRGPRX2, TRAT1, DHX9, PELI2, BCL2A1, AICDA, YJEFN3, TRIM45, GAB1, OTUB1, OTUB2, TRIM58, PARD3, CTNNAL1, ZMYND11, LGALS2, IRF2BP1, TRPV2, YWHAE, F2RL3, KITLG, KLK1, GNAI3, C4BPA, RIPK1, TBKBP1, ACHE, CARD6, PKN1, TXNIP, TRIM61, BGN, ABCG1, NLRP10, SLX4, MID2, DAB2IP, SIGLEC9, WDR62, LRRFIP1, SIGLEC10, RNF135, SLAMF9, GLI1, TRIM23, SNAP23, CLEC4C, KPNA1, RACK1, TRIM62, MAP3K3, TRIM38, SLAMF8, AZI2, PRKN, CYBA, HIF1AN, RNF125, CTCF, BMX, CACTIN, F11, TRIM49, ELOB, MMP7, LGALS9, OPTN, CASP6, OTUD7B, C1QBP, IRF4, LILRA2, SIVA1, GJA1, CXCR2, CFB, AAMP, LGALS8, SMARCE1

Column: CAM4-15-e72287-s003.xlsx-Sheet1-Unnamed_8
Genes (1755): BID, DEFB105B, UBXN1, CTCF, STAT1, ICOS, DDX60L, VEGFA, RELB, SOS2, AIMP1, LTBP4, IL20, NOX4, IL36R, UBE2W, DEFB121, PIK3CD, TCF7L2, TBK1, PDGFB, TFR2, SH2D1A, UBE2N, TRIM56, KLRK1, GDF5, HLA-A, ADCYAP1R1, UBD, OPRL1, ZBTB16, HDGFL3, ITGA3, TIE1, GPER1, OSGIN1, SEMA3A, NUMBL, BDKRB2, CHP2, INSL6, DES, MTNR1A, RETN, MST1R, CTSH, MAP2K4, CCDC88A, TMSB15B, FGF4, S100A5, GDF3, CXCL16, CHUK, BCAR1, TNFSF12, ACKR2, CCL17, RFXANK, IL16, RBP7, RNASE2, ULBP1, STAT3, COLEC10, VCAM1, HTN1, KL, MEFV, UCP2, SSTR2, CSPG5, NRG1, RLN2, LAT, MID1, ESM1, PSMC5, ACKR1, GPR17, CALCOCO2, CCL3L3, REST, TRIM71, IL3, BPIFA3, GREM2, CXCR1, FABP9, NR4A2, ITGB1, NR1I3, TRIM50, INHBB, NKIRAS2, LY86, TLR10, SCG2, GIPR, PTH, CR2, DEFB127, IL2RG, IL17RE, IFNA8, SDC2, SIGLEC7, NLRP13, TYK2, IL17D, HTR3E, MCHR1, BMPR2, OLR1, ZYX, CSK, SCT, GPHA2, SERPING1, ITGAL, PSMD8, BPIFA2, VAV3, CD1C, CLEC6A, ADRB2, PGLYRP2, CCL23, LCN15, CASP10, APOD, TGFB2, CSF3, MAVS, NCK2, EREG, PRTN3, SAA2, PSMD2, IL1R1, PSMC4, TP73, RORB, NPY, HLA-DMA, IFNA17, IL33R, MAP2K2, PLXNB1, AGT, TNFSF18, C8G, UMODL1, AGTR1, GSK3B, IFNB1, PLAUR, FGF12, NRG3, XCL2, GAB1, CCL13, PELI3, S100A1, S100A11, C6, BPIFA1, IRF2, BPIFB3, BMPR1B, CXCR2, CXCL12, SEMA6B, INSL4, SLC10A2, ACVR2A, CCL1, CCL19, CDC42, LRRFIP1, IFNK, PF4, AMHR2, SEM1, SEMA7A, KIR2DL3, FGFR4, ENDOU, AICDA, FXR1, IL21R, NMBR, MTNR1B, CAT, OGFR, RNF41, HLA-DOA, IKBKG, CCL3, CCR4, BST2, RNASE3, INSL5, IL12RB2, ADRB1, AMBN, BIRC5, KPNA1, MPL, RLN3, TREM1, TAC1, BACH2, TNFRSF6B, HNF4A, NRG2, CD209, MR1, KLRC2, CEACAM1, CMTM8, JAK2, DHCR24, SMAD6, HDGF, LGR6, NEO1, PIAS1, ELANE, FBXW5, WNT2B, MSTN, PLCG2, CEBPB, PTX3, NR2C2, NLRP11, SDC4, PDGFD, IL37, IL13RA1, HJV, SRC, ZC3HAV1L, SLAMF1, ESRRG, S100P, PTGS2, CXCL6, ACVR1B, CLEC4M, PDE12, LGALS8, AKT1, IFI6, HCST, TMSB15A, PTGDS, ADRM1, DEFB123, TNFRSF10D, PLXND1, OBP2A, NPPA, FCGR3A, FYN, TLR1, NR2F2, THRB, AKT3, CRIM1, YWHAE, TAFA3, APOBEC3G, ELN, TNFSF10, TIFA, IRF9, RAD21, LTB4R, LCN8, IFRD1, OTUB2, SIGLEC6, ANO6, THPO, C5AR2, SPINK5, FFAR2, IL9, HTR3C, SELE, EFTUD2, SDC1, PIK3R5, DUOX1, SUGT1, RIPK1, CMTM4, AVPR1A, BMP1, CAMP, PMCH, HSPA1L, CD1D, TMSB10, HTR3A, CD3E, FABP2, ADAR, XDH, DEFB105A, JUN, PCSK1, S100A6, ACTA1, AZGP1, SP1, IL25, SEMA6D, CTSD, HMGB1, TLR6, EDN2, RUNX3, FCN2, PIK3R1, SMAD4, CD8A, FGF17, KLK1, ALB, OBP2B, STAP2, IL20RA, LRP1, IL6ST, DAXX, ITGB3, TINAGL1, CEACAM8, CD320, PSMB8, ARRB2, EPGN, KLRC4, TRIM26, NDP, NUP153, CER1, THBS1, SPAG11A, RBP1, REG1A, IL10, PRLHR, FGF16, DEFB125, OXT, CSF2RA, CGA, TRIM5, KIR3DL3, FAM3B, RFX5, HSP90AB1, CYSLTR1, NLRP8, ITGB2, AGTR2, LCP2, TRIM63, CASP1, MAP3K14, MX1, ELAVL1, SPP1, VIPR2, PLXNB3, SIGLEC11, SLX4, NFYB, ESRRB, TAP2, MSR1, SH3BP2, GRK5, TNFAIP3, LHB, FABP12, ELF4, LCN10, LGALS1, TXNIP, RAF1, CD72, PDGFA, IL22, CTSG, CXCR3, FGF2, BTN3A1, DEFB106A, GHSR, CD81, ZMYND11, PTCH1, ACHE, MAP2K3, ADM, RELA, CCL5, FGFR2, NRP2, PTGER2, RLN1, PLCG1, REG3G, RXFP3, AHNAK, ANGPTL3, NOX3, CD70, NRG4, WNT5A, CTSK, SEMG1, IFNA5, IL17C, KAT2B, NAIP, BDNF, MTA1, BLNK, HRG, PKN1, LANCL1, HMGB2, LRSAM1, HLA-DRA, AQP9, GRP, FGF3, HGF, NMB, RARB, RASGEF1B, CCNT1, NOX5, CMTM1, RNASE7, SNX27, SNAP23, DEFB112, TNFRSF12A, PDF, PSMD5, IFNA4, UBE2V2, PRKCA, CTSE, GPI, FCGR1A, SIGLEC8, RNASEL, LIF, RBP5, NDRG1, DEFB106B, HFE, ARG2, BMP7, XCL1, CARD6, NFATC3, BTC, GJA1, PSMC6, DR1, THRA, CMKLR1, HSPA1B, TXK, CSF3R, STING1, DEFB113, STAB2, IL12B, RSAD2, ISG20L2, IFNL2, CD63, RXFP2, MAP2K1, DEFB130B, SLC22A3, PGR, CMTM3, NLRP9, DLL4, PRKCB, CXCL2, RABEP2, S100A2, IFNL3, LCN12, TRIM28, DEFB116, C1R, TNFRSF1A, STC2, XCR1, IL10RB, CTSL, CCN3, CCL4L2, HBEGF, FLT3, POLR2F, VEGFC, TNFRSF13C, SDC3, GRB2, LTB, NLRX1, INSL3, CASP6, LIMS1, CNTF, MUL1, OTUD7B, S1PR1, TNIP3, LCN9, ULBP2, HOXA9, RXRB, IL22RA1, ROBO3, NRAS, PRDX2, SFTPA1, SPHK1, ROBO2, ECSIT, MFF, PDIA2, EPO, HSP90AA1, EGF, FPR2, LPCAT2, GDF11, RAET1L, YJEFN3, G3BP1, NR1D2, BPHL, RNF31, IL2RA, DAB2IP, TNFSF9, INSR, TAFA2, EPPIN, GHRH, DEFB135, MAFB, BMP4, MAPK9, VEGFB, S100A7, MAPK1, MLN, TRIM8, FGF7, TFRC, CCL22, TNFSF13B, ANXA6, TKFC, INHBE, F2R, GDF9, PDGFC, SOCS5, DEFB118, VEGFD, CCN1, LGALS4, PIK3R2, FGF5, BMP15, SEMA3D, PGF, CEBPD, ISG20, USP7, CD247, SERPIND1, PPBP, ANXA4, GMFB, HLA-DPB1, ATF2, QRFP, PSTPIP1, HNF4G, PRKCG, TSHR, EDN1, IL1RN, IFITM3, FLI1, VAV2, IFNA10, CD53, MAP3K4, HLA-DQB1, FLT1, IL17RA, CD3D, OPRK1, ACAP1, CMA1, FGF20, PSMD6, ANGPT1, BMP3, NFATC1, NTF4, UCN3, MUC5AC, SAMHD1, GKN1, TRAF1, CRHR2, PGLYRP3, GFAP, TRIM36, CGB1, PRKDC, IL23R, TXLNA, CLEC11A, LTBR, SEMA4B, PGLYRP4, SIAH1, IL17RC, C4A, NAMPT, WFDC12, CARD11, CALCB, CKLF, DEFB115, NPPC, CDK4, ZAP70, PRF1, PMP2, LTA, TRPC4AP, NR2C1, TYMP, LHCGR, NR3C1, WDR62, HAVCR2, IGF2, TNFSF4, S100A12, BRD8, RORA, TRIM65, CHGB, FGF9, FIGNL2, NR4A1, CGB7, CDNF, CSH2, CTSB, IFITM2, GHRHR, LIFR, CMTM2, ESR1, CCNA2, RPS6KA5, ADCY8, PRDX1, NOS1, CTLA4, LGALS9, RPS6KA4, CD300E, CD40LG, NLRP5, WFIKKN1, DEFB104A, IL5, CTNNAL1, RAET1G, SFTPA2, PPP4C, TRIM42, KDR, CMTM7, PTGER4, APLNR, CNTFR, GLI1, ARTN, PIK3CA, RAC1, IL21, SEMA5B, PDYN, PSMD13, NGF, CRKL, TGFBR1, CCR8, TCHHL1, NOD2, RXRA, CMTM6, CX3CR1, AREG, MFN1, AVPR2, CISH, APOBEC3A, SLURP1, IL1A, MID2, PTAFR, CD1E, CNOT8, TNFSF8, KLRD1, CD274, S100Z, AZU1, IFNA6, COX5B, PSMC2, S100A16, PIK3R3, ROBO1, IL1RAP, CAPRIN1, VASP, LGR4, UBR1, PGLYRP1, ICAM2, COLEC12, RAB11A, PIAS3, OASL, EGR1, GIP, PPP3CA, CALR, MASP2, CASP4, VIP, EBI3, TET2, TRIM15, IAPP, MKNK1, WFDC2, MAP1LC3C, TGFB3, TLR2, TRIM24, GAST, ILK, KIR3DL1, FGF21, PML, ESR2, SEMA3G, HLA-E, XRCC5, CORT, PRKCE, CD27, ITGAV, MAPK3, PRKACA, PPIA, CXCL11, PTGER3, HSPA2, DMBT1, GLP2R, ADM2, FLT4, RXRG, TMSB4X, IL22RA2, PPARG, CD22, PDIA3, AMELX, IL31, PDCD1LG2, SEMA3F, RNF5, GH2, FABP5, CSHL1, BMP6, UCN, NR2E3, RXFP1, LYZ, GDF7, TPSB2, RUSC1, BCL10, P2RX7, FGR, KLRC3, CRH, LEFTY2, ACO1, ACKR3, CCR3, TRIM62, TRIM45, DEFB107A, NLRP4, LACRT, SLAMF6, IFNA13, GNAI1, CRP, MRGPRX2, CCL4, CD244, PSMC3, CXCL14, CYTIP, NR4A3, KRAS, HLA-DPA1, MYDGF, DEFB132, C5AR1, OPTN, TRIM38, SHC1, VPS45, FAM3C, BMP8B, NLRP2, CCR1, PDGFRB, TRIM58, MPO, SEMA3B, CCR5, APOBEC3C, OGN, PENK, FGFR1, ARG1, RFXAP, IFNAR1, TLR5, HDAC2, CSF2, C9, CX3CL1, MYH9, BPIFB2, MLST8, CD180, IL18RAP, DHX33, SOS1, SERPINA3, VDR, IL17RB, CD79B, IL23A, PIAS2, MMP12, ANGPT4, PROK1, RARA, INHBC, NRTN, FGF14, GNRH2, GDF10, NLRP1, PF4V1, HTR1A, ERAP2, TPM2, CD28, LCK, CNPY3, ISG15, SYK, TNFRSF8, TNFSF14, USP2, FPR1, MX2, NCR3, INSIG1, TRIM37, ATG9A, CCL25, SH2D1B, NCK1, GCGR, IRF6, MLNR, CYBB, IL27, ULBP3, ECPAS, AGER, ANKRD17, TNK1, RCOR1, C8A, CALCRL, ACVR2B, IRF3, MASP1, UCN2, MAPK8, PSMD7, NCKAP1L, SIGLEC10, FGF22, IL32, DUOX2, SMARCE1, CXCR4, TNC, NRP1, TRIM7, DEFB4A, MAP3K7, KIR3DL2, PPARA, IL7, S100A7A, MAPK14, TRAFD1, GSTP1, TEC, SMARCA2, NPFF, PLXNA1, MICB, ADAM10, NCR1, PSME1, CD74, TBKBP1, PRL, TACR1, VIPR1, GDF1, PLXNC1, NFATC2, CCR9, RNF135, CXCL5, DEFA6, FOS, SLC40A1, PROK2, ESRRA, PPARD, NR1H3, APOBEC3F, PSMD14, GMFG, IFNGR2, FGF1, C4BPA, C7, CSF2RB, CBL, TUBB3, PCSK2, SIAH2, C4BPB, S100A8, SCARF1, TGFA, IL3RA, ANGPTL6, CD19, CRLF3, NPPB, IFNW1, VTN, CSRP1, NR2E1, IGF1, FAM3D, ARF6, ASCC3, IL17A, CSF1, BMPR1A, KIR2DL4, HLA-DOB, SYTL1, FCER1G, LEPR, LILRB3, TAFA5, CANX, SBDS, CD86, TNFRSF19, FCN1, DHX9, TRAIP, IRAK1BP1, IL33, IFI27, ILF3, MCHR2, SLC15A4, LCN1, CSH1, HNRNPL, EPOR, IFNA1, ADIPOR1, NOXA1, TMPRSS6, SKIC2, HLA-DQA1, CCL7, CXCR6, PPP3R2, DEFB114, ENG, WNT9B, PTGFR, PELI2, LGALS2, HIF1A, SEMA5A, SSTR1, C1QBP, NR1I2, COPS8, FGF11, FCN3, BMP2, FZD1, TCF4, SEMA3C, PARD3, ECD, PRKX, PSMD10, CCL11, NFAT5, TMSB4Y, TNFRSF1B, OSMR, SIGLEC9, AVP, IRAK2, TAPBPL, RASGRP1, CYBA, MICA, CCL16, CCR10, IKBKB, IL2RB, DHX58, PI15, PDCD1, FGF18, SLIT2, DEFB136, TSHB, AR, BTK, JAG2, ABCC4, IFNG, GNAI3, IGF1R, DNM1L, TNFRSF21, CREB1, LCNL1, C1S, STAT5B, OAS3, F2RL2, IL27RA, MIF, CXCR5, C3AR1, DEFA5, NPR3, LCN2, AMH, PLAU, DEFB131B, SMAD7, IL6, CD8B, NR1D1, VENTX, NR0B1, C2, SHC3, ADA2, BMX, HLA-C, MOV10, IRF4, NFATC4, CXCL9, NR6A1, TANK, BECN1, FCGR2B, PSMD11, CRABP1, FURIN, TLR4, HDAC11, CLCF1, TRIM14, HSPA6, DEFB4B, IL15RA, PLXNA3, FABP3, S100A3, IL12A, TRIM60, SEMA6C, RORC, S1PR2, MDK, CCL20, R3HDML, IL7R, VAV1, B2M, IL1R2, PAK2, IREB2, DEFB107B, PLXNB2, SMARCA4, RPS19, AKT2, IL18R1, CD3G, CDH1, TRIM66, OPRM1, AEN, PTHLH, AZI2, JUND, PI3, NLRP7, EDNRB, GREM1, FABP6, GHRL, DKK1, BMP10, LGMN, MUC4, GNB2, CHP1, OXTR, NR2F6, DEFB103A, SCAMP5, NR2F1, GPR33, PSMD1, RASGRP3, FSHB, PPP3CB, SIGIRR, ANGPTL5, IFNAR2, S100B, RETNLB, IFI30, GPSM1, FASLG, TLR7, IL18, TEK, GZMB, HRAS, CCL15, IRF2BP1, PTK2, RANBP9, ADIPOQ, UTS2B, INPP5D, IL1B, NTS, APOM, IL38, ADIPOR2, MMP7, PSME3, S100G, SLAMF9, PAK4, TNFSF13, DCK, ABCG1, NUDT6, IRF5, PTPN11, MAPT, AMFR, IL17F, IL17B, KCNH2, CRHR1, TNFRSF9, PLK1, CCL18, PTH1R, SECTM1, FABP7, DEFB128, HERC5, ACVRL1, PAK1, LTF, FGF23, LECT2, BCL3, MC3R, CGB3, OTUB1, MAP3K1, TRIM55, GALP, AVPR1B, CCN2, TK2, IL34, OSM, TNFSF15, NLRP14, CD48, MAP3K8, TOR2A, ARRB1, DEFB104B, S100A9, DEFB131A, IL5RA, JAG1, MAP3K3, TGFBR3, CSF1R, OSTN, RAC3, TRAT1, FGF8, TRADD, CGB2, CLEC4E, TNFRSF11B, NFKBIA, PSME2, CD79A, C4B, TPT1, TRIM27, SREBF1, SEMG2, IL36G, CALCR, VIM, ORM1, IL11, DEFA4, TNFRSF10C, CCR7, XRCC6, INHA, APOBEC3H, TRIM13, TGFBR2, EIF2AK2, PSPN, IRF1, IFNLR1, MANF, GNRHR, SEMA4G, TAP1, CETP, GHR, GLP1R, LTBP3, PRMT1, SLC29A3, IDO1, F2RL1, TRAF3, CCR6, PLAAT4, CLEC4C, TLR8, SHC4, CTF1, FCGRT, BPIFB4, IL4, PDGFRL, HMGB3, PSMC1, APOBEC3B, IL12RB1, STAT5A, RIGI, NR5A2, FGFR3, PROC, TSLP, TNFRSF18, PTN, DEFB119, IL36B, ANGPTL7, TNFSF11, PTK2B, PIAS4, EED, DDX3X, NODAL, CYLD, FGA, GDF15, SCN5A, NLRP10, TRIM9, INHBA, FGF6, NCR2, IRAK1, IL26, HLA-DRB1, BCL2A1, EGFR, IFI16, SLPI, F2RL3, PTMA, CRLF2, DEFB134, FCGR2A, SIGLEC15, TRHR, CYSLTR2, PRLR, CCL2, CGB8, OAS1, PTPN6, CXCL3, SPAG11B, FGF13, INS-IGF2, BTN3A2, GDNF, KLKB1, ERAP1, CFB, PSMA7, IL31RA, TP53, SEMA4D, MC2R, TPP2, BMP5, IL17RD, SST, IFNE, WNT3A, CALCA, GDF2, GBP2, PAK3, TAPBP, SEMA6A, KIR2DL1, DEFB1, HIF1AN, TYROBP, CIITA, MAP3K12, ITK, TNF, FSHR, FABP4, IGF2R, CCL24, PPP3CC, HLA-G, ELP2, TRIM49, SOCS1, TRIM21, ANGPTL4, PLSCR1, PLA2G2A, SEMA4A, CELA1, DEFA1B, TP63, CHIT1, SOCS6, DEFB129, NOS2, CTSS, VGF, GNLY, LPA, S100A14, PGC, MET, PLTP, TAFA4, ANGPTL1, SLC11A1, CD40, TRIM67, AP3B1, IFNL1, CACYBP, SOCS3, RARG, NEDD4, PSMD3, ING4, TAFA1, DEFB124, CARD16, IL13, NXN, NR1H2, DDX17, HSPA1A, LTB4R2, CD4, LILRA2, NOX1, HTR3D, CBLB, CARD18, SOD1, ETS1, PLXNA2, IKBKE, GALR3, HSPA8, FLT3LG, TNFRSF14, ACVR1C, PIK3CB, FGFRL1, HDAC1, TRIM47, TNFRSF11A, CGB5, IFNA21, IL4R, IFNA16, IL13RA2, MMP9, BPIFB1, LEFTY1, RAET1E, ORM2, DEFB130A, NUP214, GALR2, HSPA5, A2M, TNFRSF10A, CCL26, BPI, BGN, EDN3, AIP, AAMP, EDNRA, CCRL2, NR0B2, SORT1, PTGER1, GOPC, NENF, DEFB108B, TGFB1, BPIFB6, IL24, PROCR, ICAM1, PDGFRA, TNFRSF17, LILRA4, HLA-B, CXCL8, GDF6, POMC, DEFB110, CCL28, CD1A, SKP2, RCAN1, IL36A, UNC93B1, GUCA2A, IL2, JAK1, GRK2, ACKR4, CCL8, KNG1, LEP, GAL, PPARGC1A, TRIM32, IL36RN, SCGB3A1, F11, PPY, LTBP1, CCL21, CRABP2, CLDN4, NKIRAS1, LTBP2, TRIM25, NPR1, SFTPD, PTGDR, CD14, IFIT3, CASP3, SLAMF7, GPR32, LY9, TNFRSF25, IFIH1, SOCS2, NR3C2, CRLF1, LGR5, LYN, TNFRSF4, TNFRSF13B, LALBA, LCN6, OTUD5, RBCK1, NFYC, PRKCQ, TNFRSF10B, FAS, PSMD4, SPI1, CMTM5, RBP2, PAK6, IL9R, TLR3, IFNA7, MIA, GRAP2, IL10RA, EGLN2, CBLC, TG, SEMA4C, FCGR3B, CCK, HLA-DRB5, TRH, BRAF, IRF7, IFNA14, SLAMF8, DEFA1, RIPK2, PQBP1, SSTR5, PDK1, SEMA3E, DEFB126, STC1, JMJD6, LMBR1, TRIM23, FGF10, NFKBIE, FGF19, GRN, TRIM61, CAMK2A, PTPN2, PTGDR2, PAEP, SPON2, SHC2, PYY, RBP4, ZC3HAV1, IFIT1, MAP2K7, SCTR, IFITM1, DDIT3, SLC22A17, IL20RB, UCHL1, HLA-DMB, HLA-F, CCL14, RHOA, HAMP, TRAF6, PPP3R1, NFKBIB, UTS2, CXCL17, ATG16L1, MARCO, IL19, SEPTIN7, HLA-DQA2, IL11RA, IFNA2, DEFB103B, MAP2K6, BPIFC, PTH2, HCK, TRPV2, IL1RAPL1, RNF125, NFKBIZ, SEMA4F, APOH, BTN3A3, PTH2R, NFYA, NTF3, PNOC, PIK3CG, BMP8A, CST4, ARAF, PAK5, INS, RABEP1, GH1, DCD, HSPA4, PLXNA4, LMBR1L, PRKRA, CCL27, C5, LEAP2, ACTG1, KLRC1, AGRP, C3, PGRMC2, PRLH, TRIM22, HTR3B, CXCL10, RAC2, IFNGR1, OPRD1, CHGA, HMGN2, ELMOD2, ANOS1, SLIT1, CDK9, MBL2, MC1R, SIVA1, S100A13, CD1B, GPHB5, NGFR, APLN, TRIM6, NOD1, ULK1, CD37, NR5A1, SAA1, S100A10, KITLG, NR1H4, IL6R, SYP, MC4R, SMAD3, ANGPTL2, HTN3, LBP, CXCL1, CXCL13, DEFA3, IL15, MALT1, NFKB1, GCG, C8B, PTPRC, IFIT5, HACE1, GNRH1, HMOX1
